Paper: PMC5496265
Gene lists read by software from the paper's tables and supplementary files (Rummagene). Names were converted to human gene symbols, whatever the organism studied; row order is not kept.

Column: 13075_2017_1360_MOESM1_ESM.xlsx-Gene_list-Gene_symbol
Caption: There were 2**1**  Genes significantly differentially expressed between lcSSc and control groups. Green cells: genes with increased expression in controls. Yellow cells: genes with increased expression in lcSSc samples. (XLSX 16 kb)
Genes (190): ACOT9 ACTG2 ADAM10 ADAMTS3 ALDH3B2 ALPK2 ANGPT2 ANKRD44 APH1B APLN APOOL ASIC2 ATF3 ATP13A4 BASP1 BHLHE22 BMX C12orf75 C2 CAND2 CATSPERZ CAV2 CCN1 CCN2 CD163 CDC42EP3 CELA3B CHSY1 CLSPN CMKLR1 CNIH1 COL14A1 COL4A1 COL6A3 COMP COPRS COQ2 CPN1 CRLF1 DCUN1D3 DDC DDX3Y DIPK2B DISC1 DNAJB5 DOCK4 DUSP23 DUSP3 EFEMP1 ENTPD3 ERCC6L ERP27 F2RL2 FAM90A7 FEZ1 FGF9 FILIP1L FKRP FOXD1 FOXF2 FOXL2 GADD45B GALNT14 GCNT1 GDF10 GDF15 GJC1 GPC3 GPR183 GSC GSDME HACD1 HEYL HOXA13 HSD17B6 HSPA12A IGFBP6 JAKMIP2 JCAD KBTBD11 KCNE4 KCNMB1 KDM5D KIRREL3 LAMB1 LATS2 LHFPL4 LIMS3 LOXL1 LPP LRRC32 LRRN1 LYPD1 MAF MAFB MAT1A MATN4 MICAL2 MLIP MMP27 MMP7 MNMIP1 NANP NAV2 NEDD9 NEFL NEXN NMUR1 NOX4 NRXN2 NSMCE3 NT5DC3 OR7E24 OSBPL10 PAH PAPPA PBLD PCDHB15 PCSK5 PDE10A PDE1A PDLIM3 PFDN5 PIGP PLA2G3 PLEKHM3 PLPP7 POPDC2 PPP1R14A PRAMEF8 PRDX4 PRSS23 PUDP RAB32 RASL10B RNF138 RPS3 RPS4X RPS4Y1 RPS4Y2 RRAS2 RTKN2 SCG2 SECTM1 SFXN4 SHC3 SHISAL1 SLC1A3 SLC25A13 SLC31A2 SLC6A6 SMOC2 SPON1 SRARP SRP19 SRPX STAB2 STARD8 STC2 STIM2 SYAP1 SYNC SYNM SYNPO2 TAFA2 TAGLN TCEAL1 TFF3 THSD4 TIMP2 TMEM204 TMEM86A TOB1 TPM2 TRAM2 TRMT61B TRMT9B TSHZ3 TTR TUBB2B UGGT1 VWCE WFDC1 WNT5A ZMAT3 ZNF107 ZNF154 ZP3 ZRSR2 ZSWIM7

Column: 13075_2017_1360_MOESM2_ESM.xlsx-Gene_list-Gene_symbol
Caption: presence of two lcSSc groups, we performed multiclass SAM to identify DEG between limited-1, limited-**2**  Genes significantly differentially expressed between the limited-1, limited-2 and control groups. Orange cells: genes with increased expression in limited 1 group. Green cells: genes with increased expression in controls. Grey cells: genes with increased expression in limited 2 group. (XLSX 38 kb)
Genes (752): ABCA12 ABITRAM ACAN ACKR1 ACKR3 ACOT9 ACP2 ACTBL2 ACTG2 ACVR2A ACVRL1 ADAM19 ADAMTS3 ADGRD1 ADM5 ADNP2 ADRA2A ADRB2 AFG2B AK5 AK7 ALDH1B1 ALDH2 ALDH3A2 ALDH3B1 ALDH3B2 ALPK2 AMDHD1 ANGPT1 ANGPT2 ANGPTL2 ANKRD13A ANKRD23 ANKRD44 ANLN ANTXR1 ANXA2R APBB1IP APH1B APLN APOL1 APOOL AR ARF6 ARHGAP25 ARID5A ARL4A ASB2 ASIC2 ATF3 ATG2B ATL2 ATP10B ATP13A4 ATRAID B4GALT5 BAG4 BAIAP2 BASP1 BATF3 BBS2 BBS5 BCAR1 BGN BHLHE22 BICC1 BNC1 BPNT1 BRD1 BRI3 BRME1 BZW2 C11orf24 C11orf96 C12orf75 C15orf40 C1S C1orf52 C2 C3 CA3 CALHM6 CALU CAND2 CAP2 CAPN6 CATSPERZ CCDC107 CCDC191 CCDC43 CCDC8 CCL2 CCL4 CCL5 CCM2 CCN1 CCN2 CCN4 CCNB1IP1 CCR5 CD1A CD247 CD27 CD37 CD74 CDC42EP2 CDC42EP3 CDH11 CDIN1 CDK14 CDK2 CDKN1C CDKN2A CDR2L CELSR2 CENPA CENPF CEP192 CEP76 CFHR3 CHCHD10 CHIC2 CHML CHSY1 CIB2 CIPC CLCA4 CLIC5 CLIP3 CMKLR1 CNIH1 CNN1 CNN2 CNOT2 COL12A1 COL14A1 COL4A1 COL6A3 COL8A1 COLEC12 COMP COPRS COQ2 CORO2A CPN1 CRABP2 CRLF1 CRNKL1 CSNK1A1 CSRP1 CTAGE4 CTAGE9 CUEDC1 CX3CR1 CXCR3 CYB561D2 CYP4F12 CYP4F22 DACT1 DACT3 DCAF17 DCUN1D3 DDC DDX3Y DDX59 DEDD2 DEGS1 DHRSX DHX57 DIPK2B DISC1 DNAJA4 DNAJB5 DNAJB6 DOCK4 DOCK9 DOK2 DPYSL3 DQX1 DRAM1 DUSP11 DUSP3 DYSF EBI3 EEF1AKMT1 EEF2 EEF2K EFEMP1 EFNA1 EGFL8 EIF1AY ELANE ELN ELOVL6 EMID1 EMILIN1 ENOX1 ENTPD3 EPPK1 ERCC6L ERH ERP27 ETV3 ETV7 EZH2 F2RL1 F2RL2 FAM177A1 FAM20A FAM90A7 FANCF FBLN5 FBN1 FBXO32 FBXO38 FDXACB1 FEZ1 FGD3 FGF12 FGF9 FILIP1L FKBP11 FKRP FLNA FLNC FNIP2 FOXD1 FOXF2 FOXL1 FOXL2 FSTL3 FTHL17 GALNT14 GASK1B GBP3 GCNT1 GDF10 GDF15 GDF6 GEMIN8 GEN1 GFRA1 GJC1 GLI3 GLIPR2 GLOD4 GLS2 GMNN GNAI2 GNE GOLGA1 GOLGA7 GPATCH2L GPBP1L1 GPC3 GPR160 GPR183 GPSM2 GPX1 GRAP GREM2 GRHL1 GRK5 GSC GSDME GSR GSTA1 GSTA4 GSTK1 GSTP1 GUF1 GZMA HACD1 HCN3 HCST HEYL HGD HHEX HOXA13 HS3ST1 HS3ST3A1 HSD17B6 HSPA12A HTRA3 HYAL1 ICAM2 IFFO1 IFI27L1 IFI35 IFNLR1 IGF2BP2 IGFBP2 IGFBP4 IGFBP6 IL10RA IL18 IL27RA INAFM2 INTS2 IP6K2 IRF1 ISG15 ITGA1 IVD JAKMIP2 JCAD JMJD7-PLA2G4B JPH2 JUN KANSL1L KAT2A KBTBD11 KCNE4 KCNMB1 KCTD10 KCTD12 KDELR2 KDM5D KHK KICS2 KIF1A KIF20B KIF21A KIF7 KIRREL3 KLHL6 KRT80 L3MBTL1 L3MBTL4 LACTB LAMB1 LAMC1 LATS2 LEO1 LGALS2 LGALS9 LGALS9C LHFPL4 LILRB2 LILRB3 LIMCH1 LIMK1 LIMS3 LNPK LONRF1 LOXL1 LOXL3 LPIN2 LPP LRRC14 LRRC32 LRRC38 LRRN1 LY6E LYN LYPD1 LYPD6B MACIR MAFB MAGEA9 MAGIX MAML1 MAP3K14 MAPK6 MAPK9 MAT1A MATN4 MB MCCC2 MCM7 MDN1 MECOM MEF2C MET MFAP2 MFSD6 MGAT2 MIA2 MICAL2 MMP19 MMP27 MMP7 MNMIP1 MPP3 MPZL3 MREG MRGPRF MRPL15 MTFP1 MX2 MXRA5 MXRA8 MYB MYL12A MYL9 MYLK MYO19 MYO1D NALF1 NAV2 NDUFA1 NDUFAF6 NDUFB2 NEDD9 NEFH NEFL NEK6 NELL2 NEXN NFATC4 NID2 NINL NKG7 NKX3-2 NLGN1 NLGN2 NLRP3 NMUR1 NOX4 NR2F1 NR4A3 NRP2 NRXN2 NSMCE3 NT5DC3 NUAK2 NUB1 NUDT15 NUP62CL NUSAP1 OPHN1 OR7E24 OSBPL10 P2RX4 P2RY6 P3H1 PAG1 PAH PALLD PAPPA PBLD PCDHB7 PCED1B PCP4 PCSK4 PCSK5 PCSK7 PDE10A PDE1A PDE4B PDGFRL PDLIM3 PDLIM7 PFDN5 PGBD2 PGRMC2 PIGP PIH1D2 PIK3CG PLAAT4 PLAC9 PLD1 PLEKHG2 PLEKHM3 PLEKHO1 PLEKHO2 PLPP7 PNO1 POGK POGLUT1 POLR2D POLR3E POM121 POPDC2 POSTN POU2F2 PPIL3 PPM1J PPP1R12B PPP1R14A PPP1R14C PPP1R18 PPP2CA PRAF2 PRAMEF8 PRDX4 PRICKLE1 PRKCE PRLR PRR4 PRR5 PRRX2 PRSS23 PSAT1 PSMB10 PTDSS1 PTGFR PTGIR PTGS1 PTN PTPN13 PTPRF PUDP PXDN PYROXD2 QSOX2 RAB40AL RAB43 RAB5A RALBP1 RAMP1 RAMP3 RAN RANBP9 RAP1GAP2 RASGRP1 RASL10B RBBP5 RBM48 RBMS3 RBPMS2 RCAN3 RCN3 RET RGL1 RGS16 RGS3 RHBDL2 RHOC RHOH RHOJ RIN3 RIPOR1 RMND5A RNASE6 RNF138 RNF144B RNF168 RNF207 RNF213 RNF8 ROR2 RPF1 RPL10 RPL21 RPS26 RPS27A RPS3 RPS4X RPS4Y1 RPS4Y2 RPS7 RPTN RRAGC RRAS RRAS2 RRBP1 RRM1 RSPH1 RTKN2 RUMY4 RUNX1T1 S1PR2 S1PR5 SAA1 SAA2 SCARA3 SCG2 SCHIP1 SDC3 SEC61B SECTM1 SEL1L3 SELENOM SEMA4D SERPINB6 SERPINE1 SFXN4 SH2D3C SHC3 SHISAL1 SHOX2 SIGIRR SIRT7 SLAIN1 SLC12A4 SLC15A3 SLC16A2 SLC1A3 SLC1A6 SLC1A7 SLC25A13 SLC25A14 SLC2A5 SLC31A2 SLC35F2 SLC39A13 SLC39A6 SLC39A7 SLC43A2 SLC47A1 SLC6A6 SLC71A1 SMOC2 SNAI1 SNRK SNX8 SOBP SOWAHD SPACA9 SPDYE1 SPICE1 SPINK5 SPON1 SRGAP2C SRP19 SRPK1 SRPX SSPN ST3GAL1 ST3GAL2 ST6GALNAC2 STAB2 STAR STARD8 STC2 STEAP2 STIM2 STK24 STK32C SUSD3 SV2B SYAP1 SYNC SYNDIG1 SYNM SYNPO2 SYT11 TADA1 TAFA2 TAGLN TBC1D2B TDRD9 TGFA TGFB2 TGOLN2 THBS1 THBS4 THRSP THSD4 TIFA TIMP1 TIPIN TLNRD1 TLR5 TM7SF2 TMC6 TMCC2 TMEM204 TMEM220 TMEM61 TMEM9 TMLHE TMPRSS4 TMSB4X TNF TNFRSF11B TNFRSF8 TNKS2 TNS1 TNS3 TOB1 TOMM6 TPM2 TPM4 TPST1 TRAM2 TRIM59 TRIM7 TRIT1 TRMT10A TRMT61B TRMT9B TSHZ3 TSKU TSPAN11 TSPAN18 TTC19 TTPAL TTR TUBB2B TWIST1 TWIST2 UBA3 UBE2D4 UBE2L6 UGGT1 ULK3 UPP1 UQCC5 USF3 USP11 VAMP5 VASH1 VCX VCX3A VEGFD VPS13D VWCE WDR20 WDR26 WDR33 WDR54 WFDC1 WHAMM XAGE1A XKR3 XTBD1 YBX3 YTHDC1 ZBED8 ZCCHC24 ZDHHC14 ZDHHC6 ZEB2 ZFHX3 ZIC1 ZKSCAN1 ZMAT3 ZNF107 ZNF143 ZNF154 ZNF197 ZNF202 ZNF225 ZNF23 ZNF230 ZNF266 ZNF304 ZNF45 ZNF469 ZNF480 ZNF514 ZNF552 ZNF562 ZNF57 ZP3 ZRSR2 ZSCAN16 ZSWIM5 ZSWIM7 ZYX
